Gene lists read by software from the paper's tables and supplementary files (Rummagene). Names were converted to human gene symbols, whatever the organism studied; row order is not kept.

Genes (21): SLC41A1, MRC2, ZNF638, RANBP3, STK38, ELK4, PER3, TMCC2, ERRFI1, MTCH1, KANSL1, AAK1, CDS2, ARID4B, PI16, TBC1D22B, SP2, KCTD20, NRBP2, SIK2, LOXL2
Column: srep08748-s1.pdf-29-Unnamed_0
Caption: Supplementary InformationSupplementary information file

Genes (23): SLC25A37, ZNF638, CDS2, MRC2, STK38, ZMAT3, TMCC2, C2CD2L, ANTXR1, PPP1R15B, ERRFI1, PI16, ARID4B, PER3, SP2, RANBP3, NRBP2, SIK2, UTP4, LOXL2, INTS4, AAK1, ELK4
Column: srep08748-s1.pdf-29-HGNC_symbol
Caption: Supplementary InformationSupplementary information file

Genes (28): UBE2Z, TEAD3, ZBTB44, RANBP10, WDTC1, DUSP26, PIGU, SRGAP2, TMEM222, SCAI, SEMA6B, CD34, ADAMTS8, ADRA1B, CAMK1G, MIER2, MSL2, FHL3, ADAMTS15, GTF2I, EDC4, MMP15, KDM1A, PHF20, MAPK14, ANKFY1, VWA1, SCAMP4
Column: srep08748-s1.pdf-30-Unnamed_0
Caption: Supplementary InformationSupplementary information file

Genes (25): CLIC4, ZNF346, MSL2, GTF2I, TMEM222, PHLPP2, KCNJ5, HERPUD1, ELN, MAPKAPK2, CAPN5, SCAMP4, ZBTB44, CD34, GALNT17, HOXB9, ADAMTS8, KDM1A, MAPK14, ADAMTS15, DHX8, PIGU, GOLGA1, RANBP10, MORN5
Column: srep08748-s1.pdf-30-SLC41A1
Caption: Supplementary InformationSupplementary information file

Genes (30): SEC16A, DNAJB5, SPDL1, MSS51, CMTR2, PLEKHN1, ULK1, RERE, PFKFB4, SLC25A24, CDK12, COMT, INPP5E, MMRN2, PRPF38B, DCUN1D3, DIPK1B, BDP1, HIPK1, LRIG2, ADPGK, TMEM201, CAPN15, UNK, C3orf18, PGAM5, DGKD, LIMS2, ADGRD1, MFSD11
Column: srep08748-s1.pdf-31-MED1
Caption: Supplementary InformationSupplementary information file

Genes (28): IWS1, MED1, MFSD11, OGFOD3, DGKD, JAM3, MLLT1, ANKFY1, HECTD2, EDC4, CNTRL, PHF20, VWA1, LRIG2, INPP5E, SLC25A24, IFT74, CDK12, ACAP3, CEP250, PPM1F, LIMS2, GNL2, ADPGK, HIPK1, PRPF38B, SPDL1, STAB1
Column: srep08748-s1.pdf-31-PDIK1L
Caption: Supplementary InformationSupplementary information file

Genes (27): KLHL11, PRPF8, ATP8B2, ZBTB8A, PRELP, GRPEL2, RNF19B, TMEM248, RAD54L2, PAPSS2, GRM4, SIN3B, AMFR, KAT2A, EZH1, ADAMTS12, CASZ1, NCOR2, CRTC1, ARRDC2, PITPNA, DARS2, LSM1, SH3PXD2B, UCK1, CPAMD8, VPS37B
Column: srep08748-s1.pdf-32-Unnamed_0
Caption: Supplementary InformationSupplementary information file

Genes (28): CMTR2, TSTD2, TMEM248, PGAM5, AGO1, ADGRD1, SORD, MMP19, COMT, MSS51, TMEM132E, BDP1, GRPEL2, DIPK1B, U2SURP, CAMSAP2, FAM149B1, CAPN15, TMEM201, COL5A2, C3orf18, B3GALT2, SEC16A, AHCY, ZC3H12A, OLFML2B, PLEKHN1, SFSWAP
Column: srep08748-s1.pdf-32-MMRN2
Caption: Supplementary InformationSupplementary information file

Genes (27): CCDC69, MCM3AP, SLC35E1, LRRC8A, ZBTB37, ABL2, CLCN6, MTMR10, TET1, CPD, FNBP1, PABPC4, NT5C1A, SMG7, PHF12, TRPV2, NPLOC4, SGCD, SLTM, GALNT10, ASCC1, NSRP1, ABCA5, SNX8, IFT54, CCAR1, DCTN4
Column: srep08748-s1.pdf-33-PRRC2B
Caption: Supplementary InformationSupplementary information file

Genes (26): COMP, RALGDS, GPAT4, CRTC1, KLHL11, ZNF385C, TSPO2, ADAMTS12, TBC1D2B, SERPINF2, OSGIN1, RAI14, KAT2A, TRADD, ALPK2, EZH1, ZBTB38, DNAJC21, SARDH, SH3PXD2B, LSM4, NEURL1B, ERGIC1, MTCL2, PRELP, SRM
Column: srep08748-s1.pdf-33-ATP8B2
Caption: Supplementary InformationSupplementary information file

Genes (25): BCAS3, GBF1, TTC28, FICD, HMGXB3, ZBTB5, B9D1, PDP2, MYOZ1, FOXO4, NOLC1, CCDC66, EDEM3, FAM219A, CSF1R, TRMT13, HIF1AN, FBLN2, GDPD1, KCTD10, SEC22C, SLC25A25, LSM14B, APLNR, ZMIZ1
Column: srep08748-s1.pdf-34-NLE1
Caption: Supplementary InformationSupplementary information file

Genes (26): LARP1, DAB2, SGCD, MTMR10, SIN3B, CHD9, VPS37B, PRKAR1B, PRRC2B, UCK1, TENT4B, EPS15L1, NSRP1, TET1, CCAR1, SLTM, SLC35E1, CPAMD8, MPHOSPH10, RUFY2, GALNT10, MYPN, NT5C1A, SH3BP4, NUP214, CAP1
Column: srep08748-s1.pdf-34-Unnamed_0
Caption: Supplementary InformationSupplementary information file

Genes (28): PCMTD2, UBXN7, TBC1D20, USP8, ABHD2, MCF2, PAK2, TBC1D9B, ADAMTS2, KIRREL1, UBASH3B, DDX46, LIPA, CRKL, DUSP8, ALOX5, GGA2, SEC61A1, ZNF644, CLMP, PRPF6, KBTBD12, DET1, PIMREG, FHL1, PLAGL2, SLC9A6, RIC3
Column: srep08748-s1.pdf-35-Unnamed_0
Caption: Supplementary InformationSupplementary information file

Genes (34): ASB1, ASCC1, DHRS7B, C1QA, NLE1, MCM3AP, FICD, EDEM3, ZBTB37, MPRIP, LHFPL2, EPB42, CPD, NPLOC4, SMG7, ZMIZ1, IFT54, AGGF1, CCDC69, DCTN4, NOL8, CSE1L, LRRC8A, NT5M, SNX8, CLCN6, PARP3, MIGA2, SEMA6D, CEP89, NDST1, PDAP1, TIPE3, ZDHHC12
Column: srep08748-s1.pdf-35-ABL2
Caption: Supplementary InformationSupplementary information file

Genes (22): USP19, MAP3K8, PPRC1, ATRX, BAIAP2, BCL9L, MLEC, PCYT1A, ANKRD2, KLHDC8B, CILP, HGS, AHCYL2, TSPAN4, CHD2, ALG9, CCDC71, ABAT, RNF10, LYSMD4, CCNY, SLC38A10
Column: srep08748-s1.pdf-36-Unnamed_0
Caption: Supplementary InformationSupplementary information file

Genes (27): SLC27A4, CERCAM, NOLC1, LRRC39, AKAP1, IRAG1, GBF1, SNCAIP, PPFIBP2, FBLN2, SEC24C, PPM1E, SLC25A25, SRFBP1, PDP2, CCDC66, ZBTB5, TRMT13, GLA, DYNLL2, SWT1, KCTD10, USP54, B9D1, TPR, ALKBH5, BCAS3
Column: srep08748-s1.pdf-36-Unnamed_1
Caption: Supplementary InformationSupplementary information file

Genes (25): THOC2, PAK3, TMEM94, IQUB, B4GALT5, CMKLR2, NEXN, PLCB1, SLC35B4, COL4A6, TMEM255A, ABI2, ATG13, CCDC186, DPH7, SRPK2, FLRT3, COL4A5, LRRN4, MTMR3, CCDC88A, DVL3, CTBS, SLK, ANKRD12
Column: srep08748-s1.pdf-37-CAPN6
Caption: Supplementary InformationSupplementary information file

Genes (24): HMGXB3, SLC9A6, TBC1D9B, PRPF6, GGA2, TTC28, PDGFRB, BCAR3, ZNF644, KREMEN1, BTBD8, ANKRD11, HIF1AN, DIP2B, SEC61A1, PIMREG, ADAMTS2, USP8, PABIR2, CSF1R, KBTBD12, PCMTD2, CLUH, TBC1D20
Column: srep08748-s1.pdf-37-FOXO4
Caption: Supplementary InformationSupplementary information file

Genes (19): CFAP210, GALNT14, BAZ1A, FHIP2A, PPIG, MAN1B1, NKTR, TMA16, SUSD6, TRAF2, RNF150, DMAP1, CD99L2, CLDN12, SETD7, KCTD12, MYNN, KDM4A, ARHGAP5
Column: srep08748-s1.pdf-38-SMG5
Caption: Supplementary InformationSupplementary information file

Genes (22): CLMP, FRA10AC1, USP19, DET1, DIP2C, CCDC71, FBXO3, DDX46, CRKL, RPP30, NECTIN1, UBASH3B, UPF2, UBXN7, LIPA, ABHD2, SLC38A10, TM9SF4, PLAGL2, PAK2, ZMYND11, TBC1D12
Column: srep08748-s1.pdf-38-KIRREL
Caption: Supplementary InformationSupplementary information file

Genes (29): ANTXR2, SLC35B2, PLK3, NID1, SCLT1, RAVER2, FBXO33, CEP290, WIPF3, CCSAP, TJAP1, FAM13A, TOE1, CP, POMGNT1, LIN54, TRIP11, LTBP2, NEK9, AFF1, ZFAND3, FAM120B, TMEM63B, STON2, CACHD1, MAST2, SDCCAG8, BTBD7, AK4
Column: srep08748-s1.pdf-39-Unnamed_0
Caption: Supplementary InformationSupplementary information file

Genes (20): TPCN2, PAMR1, CDK5RAP2, VASN, ABAT, HGS, ANKRD2, INTS15, ATRX, LRCH3, RBFOX1, CASS4, IFT46, CILP, ATP13A3, CHD2, MLEC, CCNY, GXYLT2, PCYT1A
Column: srep08748-s1.pdf-39-ITIH5
Caption: Supplementary InformationSupplementary information file

Genes (27): ANKRD17, OSBPL11, CCNI, PPP1R17, PLBD1, SLC38A6, MATCAP2, KLHL28, SBF1, PDE4DIP, MIS18BP1, CMTM6, EAF1, SASH1, LARP7, ANO10, ZC3H7B, L2HGDH, BRD9, MANBA, PLA2G12A, DESI1, TTLL4, SEC24D, SYNPO2, APOLD1, PMM1
Column: srep08748-s1.pdf-40-GALNT15
Caption: Supplementary InformationSupplementary information file

Genes (30): COL4A5, STN1, MAN2A2, CREB3L1, AMMECR1, COL4A6, CCDC88A, SLC35B4, PLXND1, B4GALT5, UACA, PRR5L, PPIP5K1, CORO2B, RSBN1L, ANKRD12, TMEM94, DVL3, SLK, TMED3, CAPN6, TPCN1, ATG13, TASOR2, MPP4, TMEM209, ALG9, SRPK2, EXT2, ANXA4
Column: srep08748-s1.pdf-40-C15orf61
Caption: Supplementary InformationSupplementary information file

Genes (27): NECAP1, TMEM245, ERC1, TM7SF3, MTERF2, TMF1, NRSN1, HECA, FBXO5, PCYOX1, LOXL3, TBC1D1, BCL2L13, AOPEP, SSPN, GKAP1, GFPT2, BCAT1, RERGL, MARCHF6, WASF2, GPR155, B4GALNT3, FCGBP, ARHGEF11, SLC39A6, NT5DC3
Column: srep08748-s1.pdf-41-TPPP
Caption: Supplementary InformationSupplementary information file

Genes (24): CMKLR2, LRRN4, ABI2, SMG5, PLCB1, PCSK2, CPED1, CCDC186, DPH7, KIF16B, TTLL7, CDK14, THOC2, DBF4, MAN1B1, ZNF106, CD99L2, CCDC141, NEXN, ZNF618, FLRT3, GNB4, FHIP2A, FAM171A1
Column: srep08748-s1.pdf-41-Unnamed_0
Caption: Supplementary InformationSupplementary information file

Genes (27): SMPDL3A, GPR161, SREK1, ENC1, SLC60A2, LRRC58, LYAR, ABI3BP, TTC33, EVI5L, CMSS1, CD164, CWC27, GTF2E1, DTNA, FILIP1L, TFG, NR2F6, CLCN1, ABHD3, TRDN, HOMER1, RB1CC1, RGMB, COL8A1, DHX29, PLCXD3
Column: srep08748-s1.pdf-42-Unnamed_0
Caption: Supplementary InformationSupplementary information file

Genes (19): SUSD6, TELO2, PLD1, NAA15, MYNN, SETD7, FNIP2, TMEM62, INPP5F, CHGB, FMR1, PTPN14, TMA16, CFAP210, TRIM63, PCDH18, TMEM192, BROX, RGS10
Column: srep08748-s1.pdf-42-Unnamed_1
Caption: Supplementary InformationSupplementary information file

Genes (29): TSNARE1, ECPAS, ADAMTS1, FKTN, BACH2, CBLB, TADA2B, HTRA3, HOOK3, ITSN1, IGSF3, ADAMTS5, LRRCC1, SENP6, GGH, ZCCHC9, USP16, SLCO5A1, ATRN, CSPP1, PRSS35, RRM2B, PTP4A3, SVEP1, PANK2, PGM3, GPR20, EDIL3, BBX
Column: srep08748-s1.pdf-43-RTN4IP1
Caption: Supplementary InformationSupplementary information file

Genes (30): TOE1, PNN, AREL1, ZFC3H1, SLC29A1, GPATCH2L, VASH1, RFX3, BAZ1A, SLC3A1, NEK9, TMEM63B, PLK3, LTBP2, MBIP, SUPT7L, ERI3, SEC23A, POMGNT1, DMAP1, SLC35B2, FAM13A, AKAP6, KDM4A, MAST2, ARHGAP5, NKTR, ESRRB, TJAP1, SCLT1
Column: srep08748-s1.pdf-43-PPIG
Caption: Supplementary InformationSupplementary information file

Genes (24): FHL2, FAM168A, ZNF395, GCC2, CUL4A, KNOP1, TAF2, STIM1, TRAM2, EPSTI1, RNF41, PHF3, RGCC, PANX1, NRGN, GUCY1A2, RAD51AP1, P2RY2, DDI2, NDUFB9, CILK1, NOX4, NHLRC3, DST
Column: srep08748-s1.pdf-44-CBS
Caption: Supplementary InformationSupplementary information file

Genes (29): TUT4, CEP290, TRIP11, STON2, FAM120B, SECISBP2, ENPP6, STRN, WIPF3, HHIPL1, TDP1, NID1, TMTC3, ANTXR2, PAQR3, AFF1, IRF2BP2, POMT2, ALDH18A1, TM4SF18, BTBD7, CCSAP, AK4, SEL1L, KCNH7, SLC35D1, ZNF318, ASB2, COBLL1
Column: srep08748-s1.pdf-44-TMEM63C
Caption: Supplementary InformationSupplementary information file

Genes (15): MAP9, KCNJ11, KDM4C, DIMT1, CRACR2B, QSOX2, ANGPTL7, ACBD7, BTRC, PICK1, TGFB2, VSIG4, MTDH, MYBPC3, PIGF
Column: srep08748-s1.pdf-45-HLCS
Caption: Supplementary InformationSupplementary information file

Genes (24): EEA1, PRKN, DACT2, HEG1, EAF1, ACKR4, LZTFL1, SLC4A7, ANO10, UBE2E1, SYNE2, MFHAS1, AHNAK2, SEMA5B, CCNI, FNDC1, TNFAIP2, SLC25A29, OSBPL10, PTPN4, MSH4, GADL1, TTLL4, PLCL2
Column: srep08748-s1.pdf-45-Unnamed_0
Caption: Supplementary InformationSupplementary information file

Genes (17): RALY, FSTL3, UPF3B, PRPF40A, AKAP12, FXN, CLDN19, MLF1, PLXDC1, SSBP2, AGPAT2, POGZ, PRR33, PCIF1, SCN4A, TENT5B, RPUSD2
Column: srep08748-s1.pdf-46-Unnamed_0
Caption: Supplementary InformationSupplementary information file

Genes (29): LARP7, PLA2G12A, MTHFD1L, HMGXB4, LRRFIP2, BRD9, SACM1L, TPPP, GPD2, PPP3CA, MIS18BP1, SLC38A6, PMM1, MIEF1, ARPP21, SBF1, IFT56, DESI1, PRPF40A, SEC24D, SASH1, ZDHHC3, MANBA, OSBPL11, SGSM3, TRANK1, MGAT5, ZC3H7B, CCNT2
Column: srep08748-s1.pdf-46-ANKRD50
Caption: Supplementary InformationSupplementary information file

Genes (27): GKAP1, MARCHF6, NRSN1, MYLK4, SBK2, CTDP1, SYCP3, COL15A1, ARHGEF11, ADCY2, ERC1, AGTPBP1, CMA1, ABTB3, TMF1, PLEKHA5, TMEM245, PRP4K, BCL2L13, LOXL3, SORBS2, B4GALNT3, RESF1, SLC39A6, BCAT1, MCM4, MTRR
Column: srep08748-s1.pdf-47-FRMD3
Caption: Supplementary InformationSupplementary information file

Genes (27): FBXO5, NR2F6, PCYOX1, NECAP1, EVI5L, HECA, KMT5B, LRRC2, RHOBTB3, ZCCHC4, N4BP2, SMIM14, CYB5R3, MICU3, UROS, AHI1, MTUS1, TMEM181, TMEM33, SSPN, WASF2, FCGBP, LAMA2, GPR155, TM7SF3, GFPT2, EYA4
Column: srep08748-s1.pdf-48-Unnamed_0
Caption: Supplementary InformationSupplementary information file

Genes (27): RBBP8, LYAR, SMPDL3A, EMILIN2, DHX29, ARHGAP31, SLC38A9, ZBTB20, ZNF521, BRD10, ENC1, CEP85L, CWC27, SLC60A2, HOMER1, SREK1, HSPB3, GPR161, WARS2, PLCXD3, GTF2E1, TRDN, PIK3R1, GAREM1, MEGF10, CD164, LRRC58
Column: srep08748-s1.pdf-49-Unnamed_0
Caption: Supplementary InformationSupplementary information file

Genes (28): PM20D2, SLCO5A1, PROS1, EDIL3, GGH, HTRA3, FAM193A, COL8A1, MPZL1, FILIP1L, ASPH, IGSF3, RB1CC1, NRIP1, CBLB, HOOK3, PENK, ARL13B, RGMB, PHLDB2, BBX, PTGFRN, ABI3BP, ZCCHC9, CSPP1, SVEP1, UGCG, GBE1
Column: srep08748-s1.pdf-50-Unnamed_0
Caption: Supplementary InformationSupplementary information file

Genes (29): BRWD1, TTC3, WDR4, GPR20, THNSL2, LRRCC1, FASTKD5, RHPN1, C2CD2, PGM3, HUNK, PHIP, ATRN, RAB11FIP5, PAXBP1, ITSN1, DST, DPY19L4, NT5E, SENP6, PHF3, RPGR, RRM2B, CA13, ABRA, PRSS35, PSCA, BEND6, FILIP1
Column: srep08748-s1.pdf-51-USP16
Caption: Supplementary InformationSupplementary information file

Genes (26): JADE3, CUL4A, TRAM2, SMC6, ATAD2B, METTL21C, INTS6, RRM2, TRIM13, XKR6, TPP2, ASAP2, RCBTB2, NUDT15, TAF2, MAP3K15, EPSTI1, ZNF512, BCLAF3, RAP2A, MXRA5, CNKSR2, GCC2, FBXO25, DOCK9, ZC3H13
Column: srep08748-s1.pdf-52-ICK
Caption: Supplementary InformationSupplementary information file

Genes (25): CWF19L2, PAG1, FAM168A, DDI2, STARD13, LNX2, RAD51AP1, HLCS, P2RY2, STIM1, MTMR6, SACS, GPD1, NOX4, NPAT, NHLRC3, DPT, N4BP2L1, ANKRD46, FOLH1, PICK1, PCF11, KNOP1, LURAP1, MAML2
Column: srep08748-s1.pdf-53-Unnamed_0
Caption: Supplementary InformationSupplementary information file

Genes (23): AURKA, PIGF, RAB31, NMRK1, S100B, B3GNT9, CLIC5, DIMT1, TGFB2, KDM4C, MYBPC3, CRACR2B, RP9, GLDN, ACBD7, TOPORS, LRRC8D, PDGFRL, BTRC, MAP9, RNF26, CHAD, KIAA0408
Column: srep08748-s1.pdf-54-Unnamed_0
Caption: Supplementary InformationSupplementary information file

Genes (12): AKAP12, PRR11, UPF3B, PRR33, HHLA2, CLDN19, CDV3, QSOX2, PRPF40A, ANGPTL7, MTDH, SSBP2
Column: srep08748-s1.pdf-55-TMEM8C
Caption: Supplementary InformationSupplementary information file

Genes (15): RABL6, SUZ12, CMA1, TOM1L1, SAP30BP, PRPSAP1, ERN1, TEX2, AP3D1, SLC31A1, PCTP, NOTUM, MAP2K4, MFSD11, DOT1L
Column: srep08748-s1.pdf-57-Unnamed_0
Caption: Supplementary InformationSupplementary information file

Genes (16): TNFAIP8, SDR42E1, SARDH, ALOX5, MAP3K8, EPB42, APLNR, PCDH12, SLC16A6, ALPK2, BAIAP2, ARRDC2, BCAR3, TSPO2, PAPSS2, AHCY
Column: srep08748-s1.pdf-57-Unnamed_1
Caption: Supplementary InformationSupplementary information file

Genes (22): PLIN3, SPTB, WIPI1, CRAT, ZER1, SLC38A10, SMURF2, PLPP7, MKNK2, UBXN6, PTGES2, BTBD2, PRRC2B, SLC16A6, CDC42EP4, COQ4, TMEM259, LRRC8A, POLRMT, FNBP1, NPLOC4, ABHD17A
Column: srep08748-s1.pdf-58-SLC27A4
Caption: Supplementary InformationSupplementary information file

Genes (17): OPALIN, NEXN, MPP4, BEND5, TRIM63, SLC25A2, APOLD1, STN1, ANKRD1, TM4SF18, EEA1, LRRFIP2, PRR5L, SLC31A1, FNDC1, CCDC14, TMCC3
Column: srep08748-s1.pdf-58-Unnamed_0
Caption: Supplementary InformationSupplementary information file

Genes (21): SLC25A19, TSC1, TMEM94, HOMER3, LSM4, COMP, RALGDS, NAT9, EPN3, REXO4, RETSAT, BRD3, RPUSD2, CASKIN2, RXRA, SLC25A42, NAV2, AGPAT2, PCYT2, ARMC6, CHAD
Column: srep08748-s1.pdf-59-Unnamed_0
Caption: Supplementary InformationSupplementary information file

Genes (18): SORBS2, RRM2, SESN1, ABHD3, FILIP1, ABTB3, NR4A3, EYA4, HSPB3, TRDN, CEP85L, PENK, PHIP, PSCA, RERGL, IGSF3, NME7, PTGFRN
Column: srep08748-s1.pdf-59-Unnamed_1
Caption: Supplementary InformationSupplementary information file

Genes (16): PLA2G15, KCNJ11, MICAL2, TPM4, GINS3, DPP9, RCN1, SEC16A, STOM, ELP4, ADM, EPS15L1, PARVA, SLC35E1, CYP2R1, IPO7
Column: srep08748-s1.pdf-60-Unnamed_0
Caption: Supplementary InformationSupplementary information file

Genes (13): P2RY14, NSDHL, P2RY2, AURKA, PANX1, TOM1L1, STC2, RGCC, IRS2, ACER3, EVA1B, PDZD7, CHAD
Column: srep08748-s1.pdf-60-AFF3
Caption: Supplementary InformationSupplementary information file

Genes (21): MBTPS1, RALGPS1, CCDC102A, CAT, TPPP3, MED19, MOB2, OLFML2A, OSGIN1, DTX4, RTN4RL2, FBXO3, HPS5, ARPC5L, RANBP10, MTSS2, EDC4, AP2A2, NFATC3, AMFR, PRR33
Column: srep08748-s1.pdf-61-MMP15
Caption: Supplementary InformationSupplementary information file

Genes (15): CIAO2B, MYLK3, SIAH1, MAPKBP1, COMMD9, MYBPC3, ATG13, TRAF6, PFKFB1, GPT2, NDUFAF1, ZNF423, LRP3, GARRE1, TMEM87A
Column: srep08748-s1.pdf-62-Unnamed_0
Caption: Supplementary InformationSupplementary information file

Genes (12): BAZ1A, MIDEAS, AP4S1, MTHFSD, SEC23A, TSLIG3B, PPP2R3C, SUSD6, EMC7, HOXC10, ZNF770, SRP54
Column: srep08748-s1.pdf-63-Unnamed_0
Caption: Supplementary InformationSupplementary information file

Genes (23): BATF, PPP4R3A, BFAR, AREL1, WARS1, FAM20C, ALDH6A1, LGMN, IRF2BPL, BTBD7, TECPR1, ANKRD11, ATG2B, SEL1L, AHSA1, TTC8, ASB2, MLH3, IST1, LTBP2, NEK9, TOMM40L, PRKAR1B
Column: srep08748-s1.pdf-64-COQ6
Caption: Supplementary InformationSupplementary information file

Genes (21): TTYH3, MARK3, CGRRF1, WDR20, MMD2, SWT1, NAA30, FOXK1, PELI2, HSP90AA1, BTBD6, BUD31, SAMD4A, ZNF839, MICALL2, DHRS7B, GAA, COA8, SMURF1, TNFAIP2, PPM1A
Column: srep08748-s1.pdf-65-C7orf50
Caption: Supplementary InformationSupplementary information file

Genes (16): HDAC8, ALKBH5, LMF1, ATL1, SHMT1, EDA, ZDHHC9, SAV1, GFER, MIEF2, NID2, LAS1L, KCTD5, YIPF6, TIMM8A, MAP4K5
Column: srep08748-s1.pdf-66-SOS2
Caption: Supplementary InformationSupplementary information file

Genes (19): FOXO4, PABIR2, HAPSTR1, KIRREL1, EEF2K, UBALD1, SMG1, MGRN1, GPC4, MCOLN1, DECR2, MARF1, HTATSF1, PRCC, MOSPD1, FHL1, DNAJA3, HMOX2, ETV3
Column: srep08748-s1.pdf-67-Unnamed_0
Caption: Supplementary InformationSupplementary information file

Genes (11): ABCB7, COL4A6, ABCA3, TPM3, GPRC5B, RNPS1, TMEM255A, VBP1, PAK3, COL4A5, NSDHL
Column: srep08748-s1.pdf-68-Unnamed_0
Caption: Supplementary InformationSupplementary information file

Genes (27): LSM6, ATF1, FAM199X, DIP2B, CBR4, RNF150, TMEM192, ARHGAP35, SH3D19, USP38, HPF1, PALLD, FNIP2, GPD1, CD99L2, PCDH18, PRMT9, ARHGAP10, FMR1, GUCY1B1, PPID, GASK1B, MTM1, MTMR1, TBC1D8B, PLRG1, MAP9
Column: srep08748-s1.pdf-69-Unnamed_0
Caption: Supplementary InformationSupplementary information file

Genes (22): BMP2K, RWDD4, G3BP2, RNF41, SAP30, ETNPPL, PAPSS1, LEPROTL1, PPA2, TECRL, INTS12, HGSNAT, NUDT9, ARHGEF11, ANTXR2, CCNG2, SNX25, NOA1, ENOPH1, ASB5, CDKN2AIP, VEGFC
Column: srep08748-s1.pdf-70-PET112
Caption: Supplementary InformationSupplementary information file

Genes (23): ELN, IFT22, UBA6, NDRG3, PLA2G12A, RUFY3, SCARB2, ANKFY1, TOMM34, MAP1LC3A, DERL2, GTF2IRD1, CCNI, CYB5D2, TSPAN5, C1QBP, AUTS2, AHCY, PXMP4, NUDT6, GRSF1, DYNLRB1, RALY
Column: srep08748-s1.pdf-71-MTMR4
Caption: Supplementary InformationSupplementary information file

Genes (15): SULF2, LSM14B, TRMT10A, TPST1, BDH2, MTG2, PCMTD2, EMCN, MDH2, TMEM120A, KCNB1, CCNDBP1, CSE1L, VPS37A, DTX2
Column: srep08748-s1.pdf-72-Unnamed_0
Caption: Supplementary InformationSupplementary information file

Genes (23): OCIAD1, PCBP2, PITPNA, RBPJ, DCUN1D4, KLHL5, TMEM33, RPL23A, ZBTB46, COL5A2, LRRC75A, LIAS, SCFD2, CDK5RAP1, POLDIP2, TMEM248, SRD5A3, TM9SF4, CHIC2, SEL1L3, SLC30A9, SLC52A3, USP46
Column: srep08748-s1.pdf-73-Unnamed_0
Caption: Supplementary InformationSupplementary information file

Genes (21): NSRP1, FSTL3, ZNF217, SOD3, DRC11, CPD, MAN2B2, KANSL1L, LYAR, TXNL1, DPM1, WFS1, DOK7, ABLIM2, NCKAP1, NUFIP2, CTSZ, ACOX3, HTRA3, PHF12, C1QTNF7
Column: srep08748-s1.pdf-74-DUSP19
Caption: Supplementary InformationSupplementary information file

Genes (17): TMEFF2, NPRL2, AKAP10, SPECC1, DNAJB5, IFT54, NT5DC2, NXN, MAPKAPK3, TAX1BP3, COQ10B, AQP3, TRPV2, PTCD3, EIF2AK3, CTNS, ULK2
Column: srep08748-s1.pdf-75-SH3BP4
Caption: Supplementary InformationSupplementary information file

Genes (22): C7, MED13, ASPN, TEX264, IARS1, ALS2, TMEM237, NNT, CREB3, CA4, STING1, RNF123, CCNYL1, TMEM267, RFLNB, MPP4, STRADB, GDPD1, ATRN, ARL15, OSMR, TRAK2
Column: srep08748-s1.pdf-76-Unnamed_0
Caption: Supplementary InformationSupplementary information file

Genes (31): HOMER1, AP3B1, FBLN2, IDH1, PPWD1, TIMP4, WNK2, FAM120A, NUDCD2, GFM2, ETF1, CPEB4, AKAP1, DYNLL2, PIKFYVE, GTSF1, CERT1, F2RL2, HEXB, TMEM97, CLIP2, NLK, RAPH1, ADRA1B, BICD2, ASB14, SERINC5, MAT2B, CCNG1, SREK1, MRPS27
Column: srep08748-s1.pdf-77-CDS2
Caption: Supplementary InformationSupplementary information file

Genes (26): FXN, IDNK, NMRK1, KDM4C, SMTNL2, RAB7A, RCL1, AK3, LNPK, CD274, DNAJC11, RPN1, PLPBP, FBXO39, UQCRC1, AGPS, BRD10, FRMD3, ARF4, SLC25A12, PSMC5, MTX2, MAMDC2, DUSP26, RIC1, MED31
Column: srep08748-s1.pdf-78-PGM5
Caption: Supplementary InformationSupplementary information file

Genes (19): EEFSEC, RNF145, KLF15, KANSL1, NOP16, PPIG, UBR3, CHD5, CCDC51, MRPL22, EIF4EBP1, METTL5, TPRG1L, KLHL21, MED7, CCDC47, KLHL23, SEC61A1, LARP1
Column: srep08748-s1.pdf-79-Unnamed_0
Caption: Supplementary InformationSupplementary information file

Genes (20): ABI3, ZNF652, DCTN4, PAM, CCDC69, CALCOCO2, NDST1, GPAT4, SPTLC1, FBXL17, SRPK3, UBE2Z, TMEM52, LRRC2, MTMR14, PSMB3, HOXB9, CSF1R, VWA1, PDGFRB
Column: srep08748-s1.pdf-80-SLC25A39
Caption: Supplementary InformationSupplementary information file

Genes (23): QRICH1, PRKAR2A, SLC4A3, GPR157, CDK12, AP3M2, STARD3, KCTD6, VDAC3, PIP4K2B, TBC1D9B, FBXL20, ACOX2, KANSL3, RNF130, RAD23B, CNOT6, UBE2J2, SLC44A1, SKIC3, PLAT, SPSB1, ERAP1
Column: srep08748-s1.pdf-81-Unnamed_0
Caption: Supplementary InformationSupplementary information file

Genes (19): MTOR, TXNDC15, PEX14, PCYOX1, DES, PLAA, NUDCD3, KIF1B, VAT1, SEC24A, GXYLT2, ECPAS, PPP4R2, HSDL2, RUNDC1, TEK, UGCG, PLEKHM2, RETREG2
Column: srep08748-s1.pdf-82-Unnamed_0
Caption: Supplementary InformationSupplementary information file

Genes (21): PPIC, C1QB, PINK1, TMBIM1, PTPN4, FEM1C, NIFK, PLXND1, IFT122, OSBPL11, HEG1, TMCC1, MCCC2, SLC49A4, SMARCAL1, MTHFR, C1QA, MFN2, FGD5, PDIA5, ATG12
Column: srep08748-s1.pdf-83-Unnamed_0
Caption: Supplementary InformationSupplementary information file

Genes (23): HMBS, SCARB1, CCNT2, DIABLO, MBD5, COMT, ANAPC7, CLDN19, MARCHF7, GPD2, ARL5A, NCOR2, ULK1, CHFR, PPTC7, MLXIP, PPCS, MMP17, SLC15A4, SIK2, HSF1, VPS11, PGAM5
Column: srep08748-s1.pdf-84-SLC35F5
Caption: Supplementary InformationSupplementary information file

Genes (18): PANX3, WDTC1, ZMPSTE24, ARHGEF12, VPS26B, JAM3, LAPTM5, KCNJ5, PCCB, STX12, DHDDS, HECTD4, ISCU, CNKSR1, CTPS1, PPP2R3A, LDB3, TENT5B
Column: srep08748-s1.pdf-85-Unnamed_0
Caption: Supplementary InformationSupplementary information file

Genes (17): GRK3, PTEN, CADM1, CLIC4, SCN4B, SLC37A4, MAN1C1, SCN2B, FHL3, ATAD1, SRSF4, LIMS2, TRNAU1AP, KREMEN1, CEP164, CSGALNACT2, MTFR1L
Column: srep08748-s1.pdf-86-PVRL1
Caption: Supplementary InformationSupplementary information file

Genes (19): CCAR1, GUCD1, MCU, DLAT, CAMK2G, KLHL30, PTP4A2, PPA1, ESS2, VPS26A, DNAJB11, DGCR2, CRKL, WDR53, D2HGDH, THAP4, ZMIZ1, COMTD1, EVA1B
Column: srep08748-s1.pdf-87-SLC25A16
Caption: Supplementary InformationSupplementary information file

Genes (26): SORBS1, CUEDC2, WDR47, ACSL3, ZBTB41, GPSM2, CLCC1, RNF19B, RNF10, PABPC4, CAP1, HIF1AN, MLEC, MAPK8, MYOZ1, NOLC1, PIK3IP1, GBF1, C12orf43, MRPS22, PITX3, FUCA1, DOCK10, CUL3, PRPF38B, TM9SF3
Column: srep08748-s1.pdf-88-Unnamed_0
Caption: Supplementary InformationSupplementary information file

Genes (24): DLG1, DIPK2A, UHMK1, XPR1, PHGDH, TRIP12, CEP350, PRODH, NOC3L, PANK1, MTMR3, ALDH9A1, PNPT1, PCOLCE2, ANKRD2, DARS2, EFEMP1, MFF, HSPB8, CPEB3, AGFG1, BTAF1, LIPA, XRN1
Column: srep08748-s1.pdf-89-OLFML2B
Caption: Supplementary InformationSupplementary information file

Genes (20): CACYBP, RIN2, SLF2, ANAPC1, C1orf21, PLAAT1, PCYT1A, KLHDC3, HEBP2, MAP4, ASB10, MED13L, SFXN3, FBXW4, KLC4, CHPF2, KLHL40, KAZALD1, COP1, OLFM3
Column: srep08748-s1.pdf-90-Unnamed_0
Caption: Supplementary InformationSupplementary information file

Genes (19): GPAM, FBXO11, TRMT61B, CNN3, FASTKD4, CLIP4, PDE6D, VCAM1, PTBP2, SLC71A1, LRRC39, ZDHHC6, FBXO48, COPS7B, AGL, PCSK2, BCAR3, ALG14, SPRED2
Column: srep08748-s1.pdf-91-Unnamed_0
Caption: Supplementary InformationSupplementary information file

Genes (19): PKN2, EIF2B5, XYLB, TBC1D22B, SYDE2, WDR11, KYAT3, ABCF3, EIF4G1, DNAJB4, ESYT2, PRDX3, BTBD3, HNRNPLL, NOM1, SEC23IP, ADGRL4, ATL2, TTLL7
Column: srep08748-s1.pdf-92-Unnamed_0
Caption: Supplementary InformationSupplementary information file

Genes (24): BROX, CACNA1S, PTER, ZNF609, KIAA1217, DISP1, MTPAP, SDE2, SNX22, KDM4A, ST3GAL3, COMMD3, HACD1, FAM171A1, IPO9, INPP5A, BCCIP, CRLS1, SOS1, BNIP3, PLXDC2, WAC, MPP7, STAM
Column: srep08748-s1.pdf-93-Unnamed_0
Caption: Supplementary InformationSupplementary information file

Genes (25): KCTD3, MARK1, PACC1, RCOR3, TMEM69, PPP2R5A, CROT, VASH2, MDM4, TFPI2, PEX1, PKDCC, FAAH, RPS6KC1, TGFB2, SCAMP2, PPP1R15B, UBR2, ANKIB1, MAST2, MPI, COX5A, GNB4, NENF, PI16
Column: srep08748-s1.pdf-94-Unnamed_0
Caption: Supplementary InformationSupplementary information file

Genes (21): ZFYVE9, ASB4, SGCE, ECHDC2, MAPKAPK2, TSPAN3, TMCC2, RBKS, ELK4, SLC41A1, RCN2, CSPG4, SRBD1, UBE2Q2, NCEH1, LRPPRC, SCP2, DNAJA4, TXNDC12, ZFAND3, GLO1
Column: srep08748-s1.pdf-95-SIN3A
Caption: Supplementary InformationSupplementary information file

Genes (27): PODN, CMTR1, MLF1, RAPGEF5, LRRC42, RNF8, UMAD1, ATP5PB, SLC35B2, FBXL22, USP24, PPM1L, MIOS, NMD3, FGGY, HIPK1, RPA3, BNIP2, SLC33A1, RAP1A, CD34, TMEM63B, ACOT11, MRPL14, GFM1, LRIG2, NDC1
Column: srep08748-s1.pdf-96-Unnamed_0
Caption: Supplementary InformationSupplementary information file

Genes (18): WWTR1, MCEE, ZNF318, KAT2B, NKIRAS1, TBC1D5, WIPF3, RFX7, EFCAB7, ZNF385D, TM2D1, PLCL2, CCDC126, FKBP14, CHN2, TARS3, ANKRD28, DPH3
Column: srep08748-s1.pdf-97-MALSU1
Caption: Supplementary InformationSupplementary information file

Genes (23): HPS3, ERO1B, ANO10, ANKRD13C, QPCT, TCAIM, CAPN7, AZI2, TOMM20, GPD1L, TAF5L, APOBEC2, ATP2C1, GGPS1, LRRC3B, ZBTB18, ARID4B, SEMA6D, SECISBP2L, NID1, OXSM, EAF1, TFB2M
Column: srep08748-s1.pdf-98-Unnamed_0
Caption: Supplementary InformationSupplementary information file

Genes (23): TAB2, EIF1B, LRP11, TRAK1, TMEM242, MTHFD1L, FNDC1, CEP43, PRELP, ZDHHC14, NUP43, SCAF8, FSD2, MAP3K4, SMOC2, ZDHHC3, PDE8A, DYNLT1, SYNJ2, PRKN, WTAP, SACM1L, FBXO30
Column: srep08748-s1.pdf-99-DNAJC13
Caption: Supplementary InformationSupplementary information file

Genes (28): LANCL2, CHD2, EPDR1, RP9, NUS1, LTV1, AHI1, VOPP1, BLVRA, AIG1, KIAA0408, ARHGAP18, HERPUD2, TRDN, C7orf25, KBTBD2, PDE7B, LAMA2, FAM174B, MLH1, LSM5, EYA4, PEX3, YAE1, PLAGL1, MAP3K5, SLC2A12, VTA1
Column: srep08748-s1.pdf-100-Unnamed_0
Caption: Supplementary InformationSupplementary information file

Genes (18): CAP2, NFATC1, MAP3K7, DPP8, CDKAL1, KPNA5, RANBP9, BEND3, TPK1, TSTD1, NT5DC1, CILP, FOXO3, DENND4A, COL15A1, ALDH5A1, MRS2, AFG1L
Column: srep08748-s1.pdf-101-DCBLD1
Caption: Supplementary InformationSupplementary information file

Genes (24): KLHL31, PM20D2, SLC22A23, ZNF451, GMDS, SEMA5A, OTULIN, GCLC, SBK2, FARS2, AGPAT5, ADCY2, BMP6, ECI2, MARCHF6, IBTK, SENP6, MLIP, BPHL, TRIO, NDUFS6, PRSS35, PXDC1, MTRR
Column: srep08748-s1.pdf-102-Unnamed_0
Caption: Supplementary InformationSupplementary information file

Genes (23): TMED3, TMEM209, RNMT, PTGR3, SBF1, PPP6R2, CPSF3, ZNF236, PDCD6, BLOC1S4, ACOT13, TSHZ1, SEH1L, ERP44, PSMG2, KLHDC10, TMX3, PXDN, NR4A3, GALNT12, PDIA6, TIMM21, TNPO3
Column: srep08748-s1.pdf-103-Unnamed_0
Caption: Supplementary InformationSupplementary information file

Genes (19): UPF2, NDUFV2, SDC1, SEC61A2, HADHB, PHYH, PTPN12, FNDC4, ITIH5, ANKRD12, FAM185A, RSBN1L, SCARA5, DHTKD1, EMILIN2, IQGAP1, WDCP, CHCHD3, PPP4R1
Column: srep08748-s1.pdf-104-RDH14
Caption: Supplementary InformationSupplementary information file

Genes (22): EXTL3, USP14, IQUB, ZNF521, ABHD3, PLXNB2, AASS, TRAM2, CABLES1, LAMB1, CPED1, RIOK3, SRPK2, RMC1, OSBPL1A, DUS4L, RCAN2, ASB15, KIF21A, ATXN7L1, NPC1, MIB1
Column: srep08748-s1.pdf-105-Unnamed_0
Caption: Supplementary InformationSupplementary information file

Paper: PMC4348661 (part 1 of 3)
